Paper: PMC3992427
Source: Rummagene, which extracts columns of genes from supplementary tables. Genes are given as human symbols even where the study used another organism, and not in the table's order.

Column: supp_eht067_eht067supp.docx-0-Gene
Caption: Supplementary Data
Genes (18): ABCC9 AKAP9 ANK2 CACNA1C CASQ2 CAV3 GJA5 KCNA5 KCNE1 KCNE2 KCNH2 KCNJ2 KCNJ5 KCNQ1 PLN SCN4B SCN5A SNTA1

Column: supp_eht067_eht067supp.docx-0-Disease_association
Caption: Supplementary Data
Genes (12): AKAP9 ANK2 CACNA1C CAV3 KCNE2 KCNH2 KCNJ2 KCNJ5 KCNQ1 SCN4B SCN5A SNTA1
